Paper: PMC8549829
Source: Rummagene, which extracts columns of genes from supplementary tables. Genes are given as human symbols even where the study used another organism, and not in the table's order.

Column: fcell-09-729941.nxml--Unnamed_0
Caption: can increase migration and invasion of colorectal cancer cells (Torres et al., 2013). See **Table 1**  Molecules associated with CAFs in a multiplicity of tumorsChemokinesCCL2CXCR2CXCL1CXCL6CXCL8CXCL12CXCL16GM-CSFInflammatory factorsIL1bIL6IL8TGF-βS100A9MMP9Signaling pathwaysWNT/β-cateninFAK-YAPYAP/TAZ
Genes (10): IL6 S100A9 CXCL6 MMP9 CXCL8 CXCL1 CCL2 CXCL16 CXCL12 CXCR2
